Paper: PMC10624900 (part 3 of 7)
Source: Rummagene, which extracts columns of genes from supplementary tables. Genes are given as human symbols even where the study used another organism, and not in the table's order.

Column: 41467_2023_42825_MOESM13_ESM.xlsx-Module_18-DPM1
Caption: 55 co-expressed gene modules ranging from 27 to 764 genes in size (Supplementary Data **10**)  Supplementary Data 10
Genes (295): ABCB10, ACTL6A, ANAPC11, ANAPC16, ANG, ANKRD49, ANTXR2, AR, ARPC3, ARPC4, ATG12, ATG5, ATP23, ATP6V0E1, B9D2, BAG2, BCDIN3D, BLZF1, BNIP2, BORCS6, BRD3, BRF2, BRK1, C11orf68, C12orf57, C8orf76, C9orf85, CAMKMT, CAPZA2, CASP3, CAT, CCNDBP1, CCZ1B, CDC123, CDC50A, CDC73, CENPX, CHST7, CIAO2A, CKS1B, CMPK1, CNIH4, CNOT11, COMMD6, COMTD1, COX7A1, CPAP, CSF2, CTC1, CYP1A1, CYP20A1, DAG1, DCLRE1C, DEPDC1B, DESI2, DHRS4, DHRS4L2, DMRTA1, DONSON, DR1, DUSP23, DUSP26, DUT, DYNLT1, EBPL, EFCAB13, EIF3E, ESD, EVA1A, FAM114A2, FAM177A1, FCHO2, FMO2, FMO3, FZD8, GEMIN7, GLRX3, GNAI3, GNG5, GON7, GPR85, GTPBP6, GTPBP8, H3-3A, H4C16, H4C8, HACD1, HAGH, HERPUD2, HEXIM2, HIKESHI, HMGB1, HPS6, HSD17B11, HTATIP2, HTRA2, IER3IP1, IER5, IGFBP1, INKA1, IQGAP1, IRX5, ITGAE, JOSD2, JTB, KCNJ15, KCNS3, KIAA2013, KLF15, LAMTOR1, LAMTOR2, LAPTM4A, LCMT2, LDAF1, LLPH, LRR1, LSM4, LSM7, LSM8, LUM, LY96, LYPLA1, LYSMD3, LYZ, MAF1, MAGOH, MAOA, MED10, MED18, MED23, METAP1, METTL9, MGAT2, MIMS2, MINPP1, MMADHC, MMGT1, MOB1A, MOB4, MRPL1, MRPL22, MRPL33, MRPL36, MRPL43, MRPL51, MRPL52, MRPL9, MRPS24, MTHFD2L, MUL1, MYL12A, MYL12B, MYLIP, NCAPG, NCBP2AS2, NDUFA11, NDUFS7, NEDD1, NEK7, NME2, NOP10, NOX4, NUTF2, NXT1, OAZ1, OST4, OSTC, OSTM1, PCMTD1, PDCD2, PDCL3, PI4K2B, PIGP, PLEKHF2, PLP2, PLPBP, PNRC2, POLE4, POLR2J, POPDC1, PPM1N, PPP1R35, PPP2R3C, PPP2R5A, PPP2R5E, PTBP3, PTEN, PUDP, PUS10, QPCT, RAB32, RAP1A, RAP1B, RECQL, REEP3, RFC4, RNASEH2B, RNF217, RNF5, RPL17, RPL18, RPL18A, RPL5, RPL6, RPP40, RPS10, RPS17, RPS19, RPS26, RPS27L, RPS3A, RPS7, RPSA, RSBN1L, RSL24D1, RTL8B, RYK, S100A6, SCO1, SCYL2, SEC11A, SERF2, SERTAD2, SGMS2, SH3GLB1, SKA3, SLC16A1, SLC25A20, SLC30A5, SLC30A6, SLC40A1, SLC61A1, SMC4, SMC6, SNX16, SP3, SPCS3, SREK1IP1, SRSF10, SRSF8, SSNA1, STAC, STK17A, STYX, SUN2, SYF2, SYPL1, TAF13, TAF2, TC2N, TDP2, TFAM, TIMMDC1, TM2D3, TMEM38B, TMEM68, TOMM22, TRIAP1, TRIR, TRMT112, TRMT2B, TSEN34, TUBD1, TUSC1, TXNDC9, UBA2, UBE2A, UBE2F, UEVLD, UQCC4, UQCR11, USP44, VAMP3, VAMP7, VEZF1, WASHC4, XTBD1, YPEL3, YY1, ZBTB2, ZBTB26, ZCCHC10, ZCCHC4, ZFAND1, ZMAT5, ZMYND19, ZNF180, ZNF524, ZNF561, ZNF668, ZNF669, ZNF688, ZNF799, ZNF823, ZNHIT1

Column: 41467_2023_42825_MOESM13_ESM.xlsx-Module_19-TFAP2B
Caption: 55 co-expressed gene modules ranging from 27 to 764 genes in size (Supplementary Data **10**)  Supplementary Data 10
Genes (194): ADAM33, ADCY5, ADRA2C, AHDC1, AIP, AJUBA, ALKBH7, ALX4, AMOTL2, ANAPC4, ANGPT1, ARHGAP10, ARMC7, ARMCX2, ARPC5, ATM, BCL7C, BTC, C12orf75, C1QTNF7, C8orf82, CASP6, CAV2, CBR3, CBX8, CCDC51, CCN2, CD151, CD302, CD9, CDCA4, CDKN2C, CEP162, CMC1, COL8A2, CPED1, CTBP1, DCLRE1B, DNASE2, DOLK, DRAM2, EHD1, ELP5, ENDOD1, EXT2, FAHD1, FBXO17, FKBP7, FOXC1, FOXD1, FOXD2, FZD1, FZD7, GDF7, GLIS2, GPRC5C, H3C6, H4C11, H4C14, H4C2, HACD4, HDHD3, HEATR6, HEMK2, HEPH, HRAS, HYI, ID1, ID3, IGFBP2, IGFBP6, ING1, ING4, IRF2BP2, ITIH5, JRKL, KCTD11, KCTD18, KIAA1671, KLF8, KLHDC8B, LIPH, LPIN3, LRRC75B, METTL14, MICA, MRGPRF, MRPL11, MRPS34, MTAP, MXRA7, MYO3A, NAA38, NAALADL1, NAB2, NCK2, NDUFB7, NIPSNAP3A, NME4, NPNT, NT5E, NUDT2, NXPH3, OGG1, OLFML2A, PABIR1, PABPC4L, PABPC5, PAGR1, PAWR, PBDC1, PBX3, PBXIP1, PDSS2, PELO, PHETA1, PIGM, PKD2, PLEKHH3, PMEPA1, POC1B-GALNT4, POLD1, POP5, PPIC, PRELP, PRIM2, PRPSAP1, PUSL1, PWWP2B, PYGO2, RAB11FIP1, RABAC1, RANGRF, RNASE4, RNF26, RNF7, RP2, RPL39L, S100PBP, SAMD11, SAMD9, SCAND1, SENP7, SLC25A24, SLC25A43, SLC26A6, SLC29A3, SLC2A9, SLC35B3, SLC67A1, SLC71A2, SMAD9, SMIM30, SOWAHC, STK26, STXBP4, SULT1A3, SYDE1, TBCK, TBX18, TCF19, TDRD1, TFAP2A, TGDS, TLR3, TMEM102, TMEM51, TMEM64, TNFAIP8, TONSL, TRADD, TSPAN18, TWSG1, UQCC3, VEGFB, VSIG10L, WDR83OS, YAP1, YARS2, ZBTB14, ZFAND2B, ZFTRAF1, ZIC4, ZKSCAN3, ZMYM1, ZNF354C, ZNF362, ZNF426, ZNF501, ZNF525, ZNF600, ZNF618, ZNF69, ZNF83

Column: 41467_2023_42825_MOESM13_ESM.xlsx-Module_20-RAD52
Caption: 55 co-expressed gene modules ranging from 27 to 764 genes in size (Supplementary Data **10**)  Supplementary Data 10
Genes (323): ABHD3, ACTRT3, ADM2, AHSA1, AKIRIN1, AKR1C3, AKT1S1, ANGPT2, ANKRD42, ANXA1, ARHGAP35, ATP11A, ATP11B, ATP6V1E2, BACE2, BAG3, BANP, BCL10, C17orf67, C2orf42, C3orf62, CACYBP, CARHSP1, CASP7, CCDC117, CCT2, CCT3, CCT4, CCT5, CCT6A, CDC26, CDK2AP2, CDR2, CEBPG, CGAS, CHAC1, CHAC2, CHCHD4, CHIC2, CHORDC1, CHRNA5, CLIC2, CLK1, CLMN, COX19, CRELD1, CRY1, CRYAB, CSNK1G1, CWC27, CYB561D1, DDX52, DEDD2, DFFA, DHRSX, DHX34, DNAJA1, DNAJA4, DNAJB1, DNAJB11, DNAJB2, DNAJB6, DNAJC3, DNAJC9, DNTTIP2, DPH3, DTYMK, DUSP3, DYRK1B, DYRK3, EED, EIF1AD, EIF1B, EIF5, ELOVL5, ENGASE, ENTREP1, EPN2, ERO1B, ESS2, EYA3, FAM107B, FANCG, FANK1, FBLN1, FBXO31, FHDC1, FKBP4, FXR1, GABRE, GAL3ST4, GCNA, GDF11, GFPT1, GKAP1, GNB1L, GNRH1, GOLPH3, GPBP1, GPHRB, GPR135, GPR137, GPR153, GPR35, GSTM1, GTF2E2, H2AX, HAUS8, HEBP2, HECA, HERC4, HGF, HIBCH, HNRNPH3, HOMER3, HSD17B1, HSD17B7, HSP90AA1, HSP90AB1, HSP90B1, HSPA1A, HSPA1B, HSPA4, HSPA4L, HSPA6, HSPA8, HSPB1, HSPD1, HSPE1, HSPE1-MOB4, HSPH1, HUS1, HYOU1, HYPK, ICOSLG, IL20RB, IL32, IL7R, ING3, ISY1, JADE1, JDP2, JMJD6, KCNJ14, KIF14, KIF18A, KLHL17, KLHL6, KPTN, LARP4, LMAN2L, LRCH3, LRIF1, LSM10, LSMEM1, LY6K, MAFG, MALSU1, MAMDC4, MAML2, MANF, MAPK13, MBD2, METTL21A, MEX3C, MGAT5, MICB, MLEC, MON1B, MORF4L2, MPDZ, MPLKIP, MPZ, MRPL18, MSL3, MTCH1, MTRF1L, MYO10, NAA16, NEIL2, NFAT5, NGRN, NKRF, NPAS2, NSD3, NUDC, NUDT15, NUDT9, NUFIP2, NUS1, OBI1, OSBPL3, OTULIN, P4HA1, P4HA2, PAPOLA, PARP16, PCDH18, PCID2, PDCD7, PDIA4, PDIA6, PDS5A, PEDS1, PHTF1, PIMREG, PITPNB, PKNOX1, PLK1, PLOD1, PLOD3, PLXNA1, POC1A, POGK, PPID, PRICKLE2, PRKD1, PRPF38A, PRRG4, PSPN, PTGES3, PTOV1, RALGAPA1, RALY, RANGAP1, RBM14, RCC1, REXO4, RFX2, RNF169, RPS6KA3, RUNDC1, RYBP, SDF2L1, SEL1L, SERPINH1, SH3BP5L, SHISA3, SIRT7, SLBP, SLC17A9, SLC23A3, SLC25A51, SLC35E4, SLC6A9, SNAP23, SNUPN, SNX3, SOD1, SPECC1L, SPINDOC, SPN, SPR, SRPX2, ST6GALNAC6, STIP1, STX6, TAF4, TAF5, TAS2R4, TBPL1, TBX3, TCP1, TENT4A, TIFA, TIGAR, TIGD5, TIMM21, TMED5, TMED7-TICAM2, TMEM126A, TMEM183A, TMEM184C, TMEM50B, TMEM79, TMEM81, TMTC1, TNFRSF10D, TOP6BL, TPD52L2, TRAF2, TRAF6, TRAK2, TRIM16, TRIM25, TSHZ1, TTC9C, TUBA1B, UBB, UBE2J2, UCN2, UGDH, ULBP2, USPL1, WAC, WDFY3, XPO1, ZBED6, ZC3HAV1, ZCCHC2, ZDHHC18, ZEB1, ZFAND2A, ZNF200, ZNF219, ZNF286A, ZNF41, ZNF468, ZNF473, ZNF562, ZNF563, ZNF565, ZNF586, ZNF701, ZNF718, ZNF761, ZNF765, ZNF800, ZNF81, ZNF852, ZNRF1, ZRSR2, ZSCAN22

Column: 41467_2023_42825_MOESM13_ESM.xlsx-Module_21-CREBBP
Caption: 55 co-expressed gene modules ranging from 27 to 764 genes in size (Supplementary Data **10**)  Supplementary Data 10
Genes (308): ABCA7, ABCC2, ACIN1, ALKBH5, AMMECR1, AMMECR1L, ANKRD40, ANKRD54, ANXA11, ARAF, ARMC5, ARMC6, ATF7, ATG4B, ATG4D, ATOH8, ATP13A1, AURKAIP1, AVEN, AXIN1, BCL7B, BCOR, BLOC1S3, BLTP2, BRD1, BRF1, BRMS1, BRPF1, BRPF3, C21orf58, CABIN1, CACFD1, CAPN15, CASC3, CCDC12, CCDC124, CCDC69, CCDC93, CCDC9B, CD2BP2, CDK11A, CHFR, CHST3, CIZ1, CLCN7, CLDN15, CLK2, CLK3, CLPTM1, CLPTM1L, CLTB, CNNM3, CNOT3, CTDSP2, CTNS, CXXC1, DDX23, DDX49, DDX56, DGAT1, DHFR, DHPS, DIDO1, DMWD, DNAJC14, DOLPP1, DPF2, DPP3, DTNBP1, DVL1, E2F4, ECSIT, EEF1D, EIF2B2, EIF4E2, ELAVL1, ELOA, ELOF1, ESRRA, ETV3, FAAP20, FAM120A, FAM167B, FAM3A, FASTK, FBH1, FBRS, FHOD1, FIZ1, FLNC, FLT3LG, FNBP1L, FOXK2, FOXO4, FRMD3, FZD5, GCC1, GID4, GNAS, GNPTG, GOLGA3, GPN2, GPS2, GRHPR, GTF3C5, HDGF, HIRIP3, HNRNPUL2, HSBP1L1, HSF1, IBA57, INTS1, IP6K1, IRF2BPL, ISCA2, JRK, KAT6A, KDM2A, KEAP1, KIF1C, KLHL18, KMT2D, LCAT, LENG1, LMNB2, LRRC14, LRRC56, LYAR, LYSMD1, MAEA, MAML1, MAP2K7, MAPKAP1, MARK2, MAX, MBD1, MCM7, MECP2, METTL13, METTL25B, MIGA2, MKNK2, MMP1, MOB3A, MRPL53, MRPS17, MT-ATP6, MT-CO1, MT-CYB, MT-ND2, MT-ND4, MT-ND5, MTF1, MXD3, NAA60, NABP2, NAIF1, NCAPD2, NCOA5, NELFB, NHEJ1, NME6, NOL12, NOSIP, NPIPA8, NXN, OBSCN, PANK2, PCDHGB5, PCDHGB7, PGS1, PHF2, PHKA2, PIAS4, PIGT, PLA2G4B, PLEKHJ1, POLDIP3, POLG, PPP5C, PPP6R1, PSKH1, PSME3IP1, PTDSS2, RAB35, RALBP1, RANBP3, RAPGEF1, RBM15B, RBM17, RBM4, RCC2, REPIN1, RER1, RETREG2, RIPOR3, RNF167, RPUSD3, RRP1B, RTF2, RUVBL2, RXRA, SACK1G, SAP18, SCAP, SCRIB, SDF4, SENP3, SETD1A, SGSM3, SHISA2, SIRAL2, SLC27A1, SLC2A8, SLC41A3, SLX1A, SMAD1, SMARCB1, SMCR8, SMG5, SMURF1, SNRNP35, SNRPA, SP140L, SPATA33, SPEN, SPHK2, SPOUT1, SRCAP, SRL, SSU72, STK40, STX16, SUGP1, SURF6, SYNE3, SYVN1, SZRD1, TAF6, TAF8, TBC1D20, TBC1D25, TCEANC2, TCHP, TEPSIN, TESK2, THAP4, THOC5, TIMELESS, TIMM22, TIMM29, TMCO6, TMEM120A, TMEM127, TMEM164, TNFRSF1A, TOP3B, TPGS1, TPRA1, TRABD, TRAK1, TRIM56, TRIM61, TRIM8, TSSC4, TXLNA, TYW2, U2AF2, UBE2I, UBE2L3, UBE3B, UBTD1, UCK1, USF2, USP19, USP21, VARS2, VPS72, WDR81, WDR83, WDTC1, WIPI2, XPO7, YTHDF1, ZBED4, ZC3H18, ZC3H4, ZDHHC7, ZFAT, ZGPAT, ZNF205, ZNF211, ZNF282, ZNF408, ZNF574, ZNF592, ZNF646, ZNF691, ZNF740, ZNF746, ZNF764, ZNF768, ZNF778, ZNF830, ZNRD2, ZSCAN20, ZSCAN29, ZSWIM1

Column: 41467_2023_42825_MOESM13_ESM.xlsx-Module_22-RBM6
Caption: 55 co-expressed gene modules ranging from 27 to 764 genes in size (Supplementary Data **10**)  Supplementary Data 10
Genes (228): ABHD4, ADCY7, ADI1, AEBP1, AKR1C1, AKR1C2, ANKRD37, ANXA5, APOD, AQP3, ARGLU1, ARL4D, ATPSCKMT, BAZ1B, BCAT2, BLTP1, BMP4, BRD10, BTN2A2, CCNJL, CDAN1, CEP112, CEP152, CEP19, CEP295NL, CERK, CERS2, CES1, CHD3, CHMP4A, CHMP6, CHMP7, CLN3, CNTLN, COG4, COL27A1, COL7A1, COPS7B, CRACR2A, CRADD, CROCC, CTNNAL1, CYP39A1, DEMA1, DHRS3, DIP2A, DISC1, DIXDC1, DNASE1, DSE, DYNLT2, ECHDC2, EFNA4, ERC1, ERGIC1, EVC2, FAM120AOS, FAM151B, FAM50A, FANCC, FGFR1, FKBP2, FMC1-LUC7L2, FOXP4, FRMD6, GBP3, GCOM1, GID8, GNB3, GPX8, GSDMB, HEMK1, HP1BP3, IHO1, INPPL1, INTS7, INVS, ITGA11, JADE2, JPT2, KCNE4, KDSR, KIF16B, KIFC3, KLF3, KMT5A, LARP7, LATS2, LDLRAP1, LEO1, LRRC37A2, MAGEH1, MDFIC, MESD, METTL18, MID2, MOV10L1, MPHOSPH8, MSX1, MTERF1, MTMR2, MYO1B, NBPF1, NCK1, NDUFS8, NKX6-1, NR2F1, NSMCE3, NUCB2, NUDT4, PCDHGA7, PCDHGB3, PDCD6, PDXDC1, PFKFB4, PHC1, PHF1, PINLYP, PKP4, PLCD1, PLEK2, PLEKHA8, PLXNA3, PMF1-BGLAP, POGZ, PPP1R16A, PRKD3, PRORP, PSMC3IP, PSMD10, PTGR1, PTMS, PTPA, PVR, RAD18, RADIL, RAI2, RASSF9, RBM23, REP15, RFLNA, RFTN2, RIC8A, RNASEL, RNF216, RPS10-NUDT3, RUFY1, SASH1, SCNM1, SIX2, SLC38A2, SLC45A3, SLC4A2, SLC9D1, SMARCA2, SMG9, SMO, SNX25, SNX33, SPACA6, SPATS2L, SPICE1, SPTBN5, SRGAP1, STIMATE, STK35, STK38, STYXL1, SULT1A4, SUPT7L, TCEAL9, TCF12, TENT5A, TET2, TMED3, TMEM248, TNFRSF19, TOM1L1, TOPORS, TRAF1, TRIM11, TRIM26, TRIM35, TRIM5, TRIP4, TRMT10A, TRMT44, TRRAP, TTC23, TTR, TVP23B, TYW3, UBTF, UNC119, UNC119B, VAMP5, VGLL4, VSTM4, VTI1B, WHR1, WHRN, WRNIP1, WWP2, ZBTB40, ZCCHC9, ZFP41, ZFP92, ZFYVE19, ZIC1, ZKSCAN5, ZNF182, ZNF250, ZNF311, ZNF322, ZNF395, ZNF417, ZNF511, ZNF512, ZNF518B, ZNF571, ZNF611, ZNF613, ZNF677, ZNF692, ZNF790, ZNF808, ZNF862, ZNF90

Column: 41467_2023_42825_MOESM13_ESM.xlsx-Module_23-ZFX
Caption: 55 co-expressed gene modules ranging from 27 to 764 genes in size (Supplementary Data **10**)  Supplementary Data 10
Genes (214): ABHD15, ACVR2B, ADAM10, ADNP, AHNAK, AMFR, ANKEF1, AP3M1, AP4E1, APIP, AQP7, ARHGAP11A, ARHGAP42, ASB7, ASNSD1, ATF1, ATF7IP, BEND7, BFSP1, BRAP, BRD7, C7orf25, CALCOCO2, CCDC127, CCDC134, CCDC81, CDC5L, CENPL, CEP104, CEP76, CFAP157, CLP1, COG8, COQ5, COX17, CSNK2A2, CSTF1, CTCF, CWF19L2, CYB561A3, DCAF17, DEK, DNAJC21, EBF3, ECI1, EFL1, EIF4EBP2, ELF2, ELK4, EP300, EPC2, ERCC4, EXOC8, FAM47E-STBD1, FNTA, FOXN3, FSAF1, GNPAT, GOLPH3L, GPBP1L1, GPHRA, GRPEL2, GTF3C3, HIF1AN, HOMER2, ICE2, IL15, INO80D, ITSN2, KANSL1L, KBTBD2, KDM5A, KIF13A, KIN, KPNA4, KRABD2, KRABD4, KTN1, LCN15, LCOR, LIX1L, LNX2, LRTM1, LSM14A, MALT1, MAP3K7, MCM8, MCU, MED20, MET, MFSD11, MOB3B, MRPS31, MSL2, MT-ND4L, MTIF2, MTO1, MYNN, NAP1L4, NCOA3, NEMP1, NFATC3, NIPBL, NMNAT1, NOL11, NPIPA3, NR2C2, NR3C1, NRDE2, NSD1, NUDT13, PAN2, PBRM1, PCDHGB4, PCF11, PDCD6IP, PHACTR4, PHC3, POLE, POLK, PPARA, PPM1D, PPP1R8, PPP4R3A, PPP4R3B, PRPF18, PRR14L, PRUNE1, PTCD1, PTGR3, RAC1, RBL2, RC3H1, RCC1L, RETREG3, REXO2, RIPK1, RNF168, RPUSD2, RRAGB, SAP30L, SAV1, SEM1, SENP1, SENP5, SEPHS1, SETD7, SF3B1, SLAIN2, SLC25A38, SLC35D1, SLC7A6OS, SMUG1, SNAP29, SNRNP48, SNTB2, SPOP, STAG1, STAMBP, STON1-GTF2A1L, SUPT20H, SYNE2, SYPL2, TACO1, TAF3, TAF7, TARDBP, TBC1D4, TBCCD1, TCEANC, TEX261, TG, THAP9, TMEM150A, TOB2, TOR1AIP2, TRIM4, TRMT1L, TSTD3P, TUSC2, TWIST2, UPF2, UPRT, UTP23, UTP3, VCPKMT, WASHC2C, WDCP, WDR20, WDR5B, WDR82, WWP1, ZBTB38, ZBTB42, ZNF101, ZNF133, ZNF175, ZNF212, ZNF234, ZNF320, ZNF350, ZNF45, ZNF514, ZNF543, ZNF558, ZNF614, ZNF623, ZNF671, ZNF678, ZNF776, ZNF780A, ZNF813, ZNF879, ZSCAN32

Column: 41467_2023_42825_MOESM13_ESM.xlsx-Module_24-NFYA
Caption: 55 co-expressed gene modules ranging from 27 to 764 genes in size (Supplementary Data **10**)  Supplementary Data 10
Genes (181): AFG2B, AHCY, AIRIM, ARCN1, ARF4, ATF4, ATG4A, ATP11C, ATP2C1, AUP1, B4GALT3, BCCIP, BRIX1, BUB3, BUD31, C14orf119, C1orf174, CALR, CALU, CANX, CCDC59, CCT7, CCT8, CD40, CD63, CFDP1, CLTA, COA6, COIL, CRELD2, CSNK1A1, CTNNA1, CWC22, CYREN, CYSTM1, DCP1A, DDX39A, DDX5, DNAJC1, DNAJC8, DYNC1I2, EI24, EIF4A2, EIF4G2, ELF1, ERI1, ERP44, EXOSC4, FYTTD1, G3BP1, GADD45GIP1, GAR1, GPN1, GTF2A2, HDAC2, HELB, HIVEP1, HNRNPA2B1, HNRNPC, HNRNPH1, HNRNPM, HNRNPR, HNRNPU, KDELR2, KLHL12, MACF1, MAGT1, MARCHF3, MCL1, MED19, MED8, MFAP1, MORF4L1, MRFAP1, MRPL44, MRPL49, MRPS15, MRPS5, MTFR1, MTIF3, MYDGF, NCAPD3, NCBP3, NIP7, NIPA2, NOL7, NOL8, PAK2, PALM2AKAP2, PCBP1, PCGF1, PDIA3, PET117, PHB1, PLOD2, POLR1D, POLR2D, POP1, POP4, PPIB, PPP1R11, PPP1R3B, PPP4C, PRDM4, PRDX1, PROSER1, PRP4K, PRR3, PSMG3, PUS3, RAE1, RALA, RAN, RB1, RBBP5, RBM18, RBM22, RCN1, RGPD1, RHOA, RMC1, RNF114, RPF1, RPL26L1, RPN1, SAE1, SAR1A, SCAF4, SEC61A1, SELENOS, SERBP1, SERPINE1, SETX, SF3B4, SF3B5, SHMT2, SHOC2, SMG7, SNF8, SNRPC, SSB, ST13, STK3, STRAP, STT3A, STT3B, SYS1, TARS1, TEP1, TGFBR2, THOC2, TMBIM6, TMED2, TMED9, TMEM171, TMEM230, TNPO3, TOE1, TRA2A, TRNT1, TSLIG3A, TTF1, TULP3, TXNDC12, UBE2E1, UBE2Q1, UBE2Z, UGGT1, UXT, WASHC2A, WDR26, WDR53, YBX1, YIPF1, ZC3H11A, ZDHHC5, ZMAT2, ZNF202, ZNF384, ZNF407, ZNF410

Column: 41467_2023_42825_MOESM13_ESM.xlsx-Module_25-POLDIP2
Caption: 55 co-expressed gene modules ranging from 27 to 764 genes in size (Supplementary Data **10**)  Supplementary Data 10
Genes (371): AARS1, AATF, ABCB6, ABCF1, ABCF2, ABCF3, ABCG1, AFG2A, AHCTF1, AIFM1, ANAPC1, ANKLE2, ANKRD17, ANP32B, AP3B1, AREL1, ARFIP2, ASXL2, ATP5F1B, ATP5MF-PTCD1, ATXN1L, ATXN7, B3GALT6, BAG6, BAZ2A, BECN1, BET1L, BMS1, BRD2, BRD8, BUD13, BUD23, C6orf47, C9orf78, CARS1, CCDC47, CCDC97, CDK11B, CDV3, CELF1, CEP63, CHAF1A, CHCHD3, CHD4, CHD8, CHEK2, CHMP2A, CHMP4B, CHP1, CHTOP, CIAPIN1, CLCN5, CLINT1, CLIP1, CNNM4, CNOT1, COASY, COPA, COPG1, COX10, CRYBG3, CS, CSNK2A1, CSTF2T, CTNNBL1, CWC15, CWC25, DCAF1, DCAF5, DDOST, DDX10, DDX19A, DDX24, DDX27, DDX47, DEDD, DHX15, DHX38, DHX8, DIABLO, DIAPH1, DIS3L2, DKC1, DNAJB5, DNAJC11, DNAJC2, DNAJC7, DNPEP, DRG2, DUSP16, EAF1, EARS2, EFTUD2, EIF2B5, EIF2S2, EIF3A, EIF3B, EIF3C, EIF4G1, EIF4H, EIF5B, EMC1, EMC3, ENSA, ENTPD4, EPRS1, ERAL1, ETF1, EWSR1, FAM219B, FAM222B, FBL, FEM1A, FICD, FLVCR2, FTSJ3, GATAD2B, GATC, GBA2, GCN1, GFPT2, GIGYF2, GLYR1, GMPPA, GNL3, GNS, GORASP2, GOSR2, GPAT3, GPAT4, GRWD1, GTF3C1, GTPBP4, GUCD1, HCCS, HDLBP, HERC1, HIVEP2, HM13, HNRNPAB, HNRNPL, HNRNPUL1, HSPA9, HUWE1, IARS1, IDH3B, IK, IKZF4, INHBB, INTS12, ISG20L2, IST1, IWS1, JAK1, KARS1, KPNA6, KPNB1, LARP1, LARS1, LRRC59, LSG1, LSM12, LTV1, MAFF, MAP4, MBD6, MDN1, MED1, MED24, MFN2, MIEF1, MKRN1, MLX, MPHOSPH10, MTMR3, MTOR, NAT10, NBPF20, NCOA6, NDUFS2, NDUFV2, NIFK, NKIRAS2, NKX3-1, NMT1, NOAZFP, NOLC1, NOM1, NOMO3, NONO, NOP14, NOP2, NOP56, NOP9, NPC1, NPIPB11, NR1D1, NRBP1, NSDHL, NSFL1C, NUCLEOLIN, NUP205, NUP50, NUP88, OGFOD1, OPA3, OSBP, OTUD4, OTUD7B, OXSM, P4HB, PA2G4, PAF1, PARVB, PATL1, PCDHGA12, PCYT1A, PDAP1, PDCD11, PDHA1, PES1, PMM2, PNPT1, POLD2, POLR1A, POM121C, PPM1G, PPME1, PPP2R5D, PRCC, PRKDC, PRMT5, PRPF4, PRRC2C, PSMC3, PSMC4, PSMC5, PSMD11, PSMD2, PSMD3, PSMD7, PSMD8, PSME3, PSMF1, PUS7, PXN, RAD23A, RAD54L2, RAMACL, RANBP10, RBM15, RBM8A, RBMX2, RIOX2, RNASEH1, RNF10, RP9, RPF2, RPL7L1, RPN2, RRP36, RRP7A, RRP8, RRS1, RSL1D1, RUVBL1, SAFB, SAP30BP, SART3, SEC13, SEC16A, SEC24C, SET, SETD5, SF3A1, SF3A3, SF3B2, SH3PXD2B, SIK3, SLC35A2, SLC35A4, SLC35B1, SLC35E1, SLC39A7, SLC3A2, SLC4A1AP, SMARCC1, SMC1A, SND1, SOD2, SQOR, SQSTM1, SRFBP1, SRP68, SRPRA, SRPRB, SRRM2, SRRT, SRSF4, SRXN1, SSH1, SSRP1, STAT5B, STAU1, STEAP1B, STX5, SUPT6H, SURF4, TAF12, TANGO6, TASOR2, TATDN2, TBC1D22B, TBL2, TFG, TGS1, TM9SF4, TMBIM1, TMEM140, TMEM185B, TMEM214, TMEM63B, TOP1, TP53INP2, TRIB3, TRIM44, TRIP12, TTI1, TTLL5, TUFM, UBAP1, UBE2D3, UBE2G2, UBE2H, UBE2V1, UBFD1, UBR4, UFD1, UPF3B, UQCRC1, USP10, UTP20, UVRAG, VCP, VDAC1, VEGFA, VPS4A, VTI1A, WDR5, WDR89, WNK1, WRAP53, WTAP, XBP1, XPO5, XRCC6, YARS1, YKT6, ZBED1, ZC3H15, ZDHHC16, ZFP91, ZNF263, ZNF317, ZNF35, ZNF460, ZNF532, ZNF622, ZNF70, ZNFX1, ZW10

Column: 41467_2023_42825_MOESM13_ESM.xlsx-Module_26-LAP3
Caption: 55 co-expressed gene modules ranging from 27 to 764 genes in size (Supplementary Data **10**)  Supplementary Data 10
Genes (332): ABL2, ACKR1, ACO1, ACSL1, ADAM8, ADAMTS1, ADAMTS3, ADAMTS4, ADAMTS9, ADAMTSL4, ADGRE2, ADGRG1, AFMID, AKNA, ALAS1, ALDOA, ALOX5, ALYREF, ANGPTL4, APOL2, APOLD1, ARF1, ARFGAP3, ARHGDIA, ARID5A, ARPC5L, ATF5, ATP1A1, ATP6V0C, ATP6V0D1, AURKA, B4GALT5, BAZ1A, BCAR1, BCL3, BCL6, BDKRB2, BEST1, BICRA, BTBD9, BYSL, BZW2, C11orf98, C17orf58, C4A, CARD19, CCDC28B, CD200, CD44, CDC25A, CDC37, CDC7, CDCP1, CDK2, CDKN1A, CHD1L, CHI3L2, CLCA2, CLCF1, CLPB, CNOT9, COL4A1, COPE, CR1, CREB5, CRISPLD2, CSF2RB, CSF3, CSF3R, CSGALNACT2, CSNK1E, CXCL5, CXCL6, CYTH4, DDIT4, DDX21, DEPP1, DHRS13, DICER1, DPH2, DYNC2I1, EBLN2, EBNA1BP2, ECM1, EEF2KMT, EFHD2, EIF3I, EIF4EBP1, EIF5A, ELL, EMILIN2, ENPP2, ENTPD7, EREG, ETS2, ETV6, ETV7, FARSA, FCGR3A, FJX1, FKBP15, FMNL1, FNDC4, FOSL1, FPR1, FTSJ1, GALNT14, GALNT16, GAPDH, GBP2, GDF15, GDF5, GEM, GFUS, GGCT, GINS2, GK, GLIS3, GLRX, GPAT2, GRAMD1A, GRK6, GRPEL1, GTPBP2, HCK, HIC1, HIPK3, HK2, HNRNPF, HRH2, HSCB, IFI16, IFRD2, IGF2BP2, IGFBP4, IL15RA, IL33R, IL4R, IL6, INTS9, IPO4, IRF2, ISG20, ITGAX, ITGB3, ITPKC, IVNS1ABP, KCNE1, KCNJ2, KCNK3, KCTD20, KIAA0040, KPNA2, KSR1, KXD1, LAIR1, LAT2, LIF, LILRB3, LIMK2, LIPG, LMNB1, LPCAT3, LRG1, LRRFIP1, LTAP1, MACROH2A1, MAFK, MAP2K3, MAP3K5, MBD4, MCTP1, MEDAG, MEFV, MLF2, MPV17L2, MRM1, MRPL12, MRPS12, MRTFA, MTFP1, MTHFD1L, MYBBP1A, MYC, NANS, NARF, NEURL2, NFIL3, NFKB1, NHP2, NLE1, NME1, NME1-NME2, NNMT, NOC3L, NOCT, NOL6, NOP16, NPHP4, NUDCD1, NUP188, OSMR, OTOGL, OTUB1, PCBP3, PCNX1, PDE1B, PDE4B, PDE7B, PDE9A, PDK1, PDLIM1, PEF1, PFAS, PFKFB3, PGAM5, PGK1, PHC2, PHF13, PHF21A, PI15, PIM1, PINX1, PITRM1, PKIG, PLAC8, PLEKHO2, PLIN3, PLSCR1, PNP, PPARD, PPIF, PPM1J, PPRC1, PRELID1, PRICKLE3, PRMT1, PTP4A3, PTPN1, PTPN2, PUS1, PWP2, PYCR1, R3HDM4, RALGAPA2, RANBP1, RARA, RASA3, RBKS, RBMS1, RCAN1, RDH10, RND3, RNF122, RNF4, RRBP1, RRP12, RRP9, S100A8, SBNO2, SCFD2, SCO2, SDCBP2, SEMA4A, SEMA4B, SEMA6A, SERPINA3, SERPINB1, SH2B2, SHC1, SIRPB1, SLA, SLC11A1, SLC25A19, SLC25A25, SLC25A28, SLC25A37, SLC25A5, SLC2A5, SLC39A14, SLC43A3, SLC45A4, SLC6A17, SLC8B1, SMIM12, SMIM3, SRM, STAT3, STC1, STEAP3, STEAP4, STX11, STX3, SUSD6, TAF10, TALDO1, TAP1, TAP2, TBC1D14, TCAF2, TGFB3, THBD, THBS1, TMEM158, TMEM39B, TNC, TNFRSF10B, TNFRSF21, TOMM40, TPM3, TRAF3IP2, TRIM46, TRPC4, TSHZ2, TTI2, TYMP, UBALD2, UGCG, UPP1, USP32, VARS1, VCAN, WARS1, WDR46, XPO6, YBX3, YRDC, ZDHHC24, ZNF672, ZNF749, ZNG1F, ZPR1

Column: 41467_2023_42825_MOESM13_ESM.xlsx-Module_27-MAD1L1
Caption: 55 co-expressed gene modules ranging from 27 to 764 genes in size (Supplementary Data **10**)  Supplementary Data 10
Genes (237): AARS2, ABHD16A, ABL1, ABTB2, ACADVL, ACHE, ADRM1, AIMP2, AKAP8L, ALG3, ANKRD11, AP2A1, AP3D1, AP5Z1, APBA3, ARHGEF11, ATAD3A, ATAD3B, ATXN2L, ATXN7L2, BIN3, BOP1, BRD4, CACTIN, CARM1, CC2D1A, CCDC24, CCDC86, CHERP, CIAO3, CIC, CIITA, CLASRP, CLEC16A, CLUH, CNOT12, CRAMP1, CRTC2, CSF1, CSNK1D, CTTN, CTU2, CUX1, DAZAP1, DDX41, DDX51, DDX54, DELE1, DENND4B, DHX30, DHX37, DLG5, DOT1L, DPM2, DPP9, DUS3L, E4F1, EDC4, EEF2, EHBP1L1, EIF3G, EP400, FAM193A, FAM20C, FAM234A, FASTKD4, FLAD1, FLII, FOSL2, GAK, GALNT2, GATAD2A, GEMIN4, GGA3, GMEB2, GMPPB, GPATCH3, GRIPAP1, HEXD, HGS, HMBS, HS1BP3, IL6R, INTS11, INTS5, IRAK1, IRAK2, KATNIP, KCTD5, KDM4B, KDM5C, KDM6B, KHSRP, KLHDC4, KLHL25, KMT2B, KRI1, LETM1, LOC102724594, LONP1, LRPAP1, LZTS2, MAP1S, MAP2K2, MAP3K14, MAPKAPK2, MED15, MED16, MGRN1, MLLT6, MORC2, MRM3, MRPL32, MRPL38, MRPL4, MRPS2, MTHFR, MTX1, MUTYH, MYO18A, NATD1, NELFA, NELFCD, NELFE, NEURL4, NFKB2, NOC2L, NOC4L, NPRL3, NTMT1, NUDT22, NUP62, OGFR, OTUD5, P2RY11, PANK4, PI4K2A, PIM3, PLAGL2, PLCXD1, PLEKHA4, PLEKHF1, PLEKHM1, PMPCA, PNKP, POLR3D, POLRMT, POR, PPAN, PQBP1, PRDM15, PREB, PRRC2A, PTPN23, PTRH1, PUF60, QSOX2, RAB40C, RBM10, RBM19, RBM42, RELA, RILPL1, RING1, RNF123, RNF126, RNF40, RPTOR, RRP1, RTEL1, SAMD4B, SART1, SCAF1, SCYL1, SELENOO, SESN2, SGF29, SGTA, SH3GL1, SKIC2, SLC66A2, SMARCA4, SMPD4, SP2, ST3GAL1, STAT5A, STK11, STRN4, STX4, SUPT5H, SYMPK, TBC1D10B, TBL3, TCOF1, TFIP11, TIMM44, TJAP1, TMEM94, TNIP1, TOM1, TRAPPC10, TRAPPC5, TRIM28, TRIP10, TRMT61A, TTC38, TTLL4, UBA1, UBALD1, UBE2O, UBN1, UBXN1, ULK1, UNC13D, USF1, VAC14, VDR, VPS37C, WDR18, WDR4, WDR45, WRAP73, ZC3H3, ZFAND3, ZFYVE27, ZMIZ1, ZNF142, ZNF316, ZNF324B, ZNF335, ZNF444, ZNF598, ZNF653, ZNF689, ZNF777, ZNF865, ZSWIM8

Column: 41467_2023_42825_MOESM13_ESM.xlsx-Module_28-DHX33
Caption: 55 co-expressed gene modules ranging from 27 to 764 genes in size (Supplementary Data **10**)  Supplementary Data 10
Genes (162): ABLIM2, ACAD8, ACO2, ACSL4, ACTR1A, ACVR1B, ADAT1, AGPAT3, AQP1, ARHGAP26, ARID1A, ARID5B, ATG9A, ATP2A2, B4GALT2, BIN1, BLM, C12orf43, C19orf47, C3, CA13, CACNB1, CAMTA2, CD226, CDK16, CHD7, CHI3L1, CINP, CPEB4, CPSF4, CPT1B, CRAT, CTDNEP1, CYGB, DAB2IP, DCAF11, DDRGK1, DENND2A, DGKZ, DLGAP4, DNMT3B, EGF, EPN1, FAM219A, FAM53C, FHL3, FKBP11, FOXK1, FRAT2, GAB2, GORASP1, GPATCH4, GPC1, GPI, GPKOW, GSK3A, GTF3A, GTPBP1, HARS1, HDAC5, HIRA, HK1, HMBOX1, HMGA1, HSPA2, HSPB8, HSPBP1, ILRUN, IMP4, IMPA2, INKA2, IPO13, IRGQ, KLC2, KLHL29, LRIG1, MAN2A2, MAOB, MAP7D1, MAPK12, MAPKAPK3, MARS2, MDH2, MMP3, MT-ND1, MT1X, MT2A, NDEL1, NFKBIB, NOMO1, NUDCD3, NUDT16, OGDH, OGFOD3, OPLAH, OSBPL2, PADI2, PALM2AKAP2, PELP1, PEX14, PEX26, PEX5, PFKFB2, PFKP, PLEKHM2, POLR3H, POM121, POMGNT1, PRKACA, PRPF19, PTPRK, RALGDS, REV3L, REXO1, RFLNB, RIN1, RNPS1, RPS6KL1, RSAD1, SAMD14, SAMHD1, SBF1, SEMA4D, SIPA1L2, SLC25A44, SLC35E2B, SLC39A4, SPRY1, SRPK1, SSH2, SUGP2, SYNM, TBC1D3L, TECPR2, TERF2, TFEB, TMEM161A, TMEM217, TOMM40L, TOR2A, TPD52L1, TRIM7, TTYH2, TUBA4A, TWNK, UBE2M, UBE2R2, UBQLN4, UCK2, UIMC1, URB2, USE1, USP22, UTP4, VPS53, WBP2, XYLT1, ZBTB47, ZDHHC9, ZNF608, ZNF609, ZNF641

Column: 41467_2023_42825_MOESM13_ESM.xlsx-Module_29-LAS1L
Caption: 55 co-expressed gene modules ranging from 27 to 764 genes in size (Supplementary Data **10**)  Supplementary Data 10
Genes (201): AAMP, AARSD1, ABHD18, ACY1, ADAMTS2, ADAT2, AFG3L2, AGAP4, AMPD3, ANXA7, APEH, APEX1, ARF5, ARMCX4, ARSG, BABAM2, BACC1, BBS5, BTAF1, CA12, CCDC32, CCDC57, CCT6B, CHCHD7, CIRBP, COMMD3-BMI1, COQ4, CRY2, CTNNBIP1, CXCL10, CXorf38, DBF4B, DCAF16, DDX42, DECR2, DEPDC5, DHDDS, DHRS11, DHRS12, DHX32, DHX57, DMAC2L, DPH1, DUSP4, ECD, EDEM1, ENOSF1, EOLA2, ERV3-1, F8, FAH, FAM86B1, FBXL12, FBXO4, FEN1, FKTN, FNBP4, FOXRED1, FUS, FXN, GEMIN8, GMPR, GOLGA8O, GSTZ1, HAAO, HEATR3, HEXA, HLA-DOA, HLA-DQA1, HLA-DQB1, HMCES, HMGB3, HMGN2, HNRNPA1, HNRNPDL, HPS4, IDH2, IDH3G, INPP5B, IQGAP3, ITIH4, KIAA0319L, KLF9, LIG3, LILRB4, LUC7L2, LY6G5B, MCM2, MECR, MED26, MED29, MKNK1, MMAB, MNMIP1, MON2, MORN1, MPI, MRPL23, MRPS25, MRRF, MSH5, MSR1, MTF2, MTSS1, MYO19, MYSM1, NANP, NAPA, NCAPG2, NDUFA10, NUP160, NUP37, NVL, OVGP1, OXA1L, PAAF1, PALB2, PARP15, PARP6, PCCB, PCK2, PER1, PIGL, PIGW, PNPO, POLA2, POLR2J2, POLR3A, PPP2R1A, PRC1, PRKN, PSAP, PSMG1, PTDSS1, PTGES, PTGES2, QTRT1, RBM3, RBMX, RMP64, RNMT, RTF1, SCART1, SEC23IP, SECISBP2, SFXN4, SH2D6, SHCBP1, SIN3A, SKIC8, SLC11A2, SLC22A5, SLC25A12, SLC37A3, SLC43A2, SLC49A4, SLC4A5, SMIM19, SMYD5, SREBF1, SRRM1, SRSF11, ST3GAL3, STAG3, STRADA, STRADB, SYTL3, TAF6L, TARS2, THEM4, TKFC, TMEM120B, TMEM177, TMEM208, TMEM234, TOP2A, TOP3A, TRAP1, TRAPPC6A, TRMT11, TRPT1, TTC17, TUT1, TXLNB, U2AF1L4, USP36, VWCE, WDR37, WDR77, XPNPEP1, ZNF16, ZNF18, ZNF19, ZNF26, ZNF441, ZNF485, ZNF530, ZNF773, ZRANB3, ZSCAN30, ZSCAN5A

Column: 41467_2023_42825_MOESM13_ESM.xlsx-Module_30-RBM5
Caption: 55 co-expressed gene modules ranging from 27 to 764 genes in size (Supplementary Data **10**)  Supplementary Data 10
Genes (232): AAAS, ABCC6, ACOT9, ACSS2, ADSS1, AGAP6, AKAP8, ALPK2, AMBRA1, ANGPTL2, ANKHD1, ANKRD13A, ANKRD28, ANKZF1, ARFGAP2, ARNT, ASAP3, ATAD2B, AUH, B4GALT1, BAG1, BIRC6, BIVM-ERCC5, BLOC1S4, BLTP3A, BRCA2, CC2D1B, CCAR2, CEP164, CES2, CIAO1, CLTCL1, CMTR1, COG3, COL6A3, COLEC11, COPS6, COPZ1, COQ9, CPA4, CSNK2B, CUL4A, DARS1, DCTN2, DDB1, DDX31, DDX39B, DENND2C, DHX16, DLST, DNAJB12, DPP4, ECI2, EIF4ENIF1, ENPEP, EPB41, ETFDH, EXOC4, EXOSC10, FBN1, FOXL1, FOXO1, FOXP1, FYCO1, GANAB, GBF1, GGA2, GGNBP2, GLE1, GNL3L, GON4L, GPATCH1, GPATCH8, H1-0, H6PD, HADHA, HDAC3, HMGXB3, HMGXB4, HMMR, HOMEZ, IGFN1, ILF3, IMPDH2, INO80, IQCC, ITGA10, JARID2, JOSD1, KANSL3, KAT5, KCP, KDM3B, KHDRBS1, L3MBTL2, LARP4B, LRRC41, LRRFIP2, MASTL, MCM3AP, MDC1, MDM4, MED14, MIS18A, MMP14, MMS19, MRPL16, MRPL21, MRPL37, MRPS18B, MSTO1, MYH3, NAT9, NBR1, NDST2, NDUFV3, NEK9, NFRKB, NFX1, NR2C1, NSRP1, NSUN2, NUB1, NUBP1, NUP107, NUP214, OGA, OXSR1, PACSIN3, PAXBP1, PDGFRL, PER2, PI4KB, PIGO, PLBD2, PMS2, POFUT1, POFUT2, POLA1, POLR3C, POLR3E, PPIH, PRPF3, PRRX1, PYCR2, QRICH1, RBM25, RFWD3, RIC1, RNF121, RNF212, RPA1, RREB1, RTCB, RXRB, SDR39U1, SETDB1, SF1, SF3B3, SFMBT1, SFSWAP, SHPK, SIDT2, SIL1, SIX1, SLC16A6, SLC35F6, SLK, SLX4, SMAD3, SMARCD1, SMTNL2, SNED1, SNRNP200, SNX1, SNX19, SP1, SPAG7, SRA1, SRSF5, STIMATE-MUSTN1, STX18, SUPV3L1, TAF1, TAF15, TBC1D8, TBX15, TCERG1, THNSL2, THRAP3, TIMM10B, TLCD2, TMEM106A, TOX4, TP63, TPR, TRAPPC11, TRMT6, TRPC4AP, TXNDC11, TYW1, UAP1, UBAP2L, UBE4A, UQCC1, URGCP, USP54, VEZT, VMA12, VPS13B, VPS13D, VPS16, VPS52, WBP1L, WDR70, WIPI1, XRN1, ZBTB16, ZC3H7A, ZCCHC24, ZDHHC4, ZFYVE26, ZNF274, ZNF3, ZNF544, ZNF548, ZNF584, ZNF621, ZNF7, ZNF747, ZNF875, ZZEF1

Column: 41467_2023_42825_MOESM13_ESM.xlsx-Module_31-SCYL3
Caption: 55 co-expressed gene modules ranging from 27 to 764 genes in size (Supplementary Data **10**)  Supplementary Data 10
Genes (202): ABCB4, ACACB, ACADS, ACOT2, ACTMAP, ACTR5, AGO4, ALDH3A1, ALG13, ALKBH3, ALKBH8, ALS2, ANAPC5, ANKRD39, APCDD1L, ATG13, ATXN7L1, AXIN2, B3GALNT2, C2orf68, CAND2, CAPN2, CAPN3, CARS2, CCDC43, CD109, CDK9, CENATAC, CEP68, CHMP3, CLCC1, CLIC5, COQ8A, CPSF3, CUEDC1, CYB561D2, DCAF8, DCP1B, DDB2, DDIAS, DDX19B, DET1, DGLUCY, DHX35, DSN1, EIF2B1, EIF2D, EIF4B, ENY2, FAM120B, FBXO38, FCSK, FDXR, FKRP, FLYWCH1, FUZ, GALNT15, GANC, GEMIN5, GOLGA1, GOLGA6L4, GPANK1, GPR107, GSE1, GSTT2B, GTF3C2, HARS2, HDDC3, HLCS, ICA1, IPO8, IVD, KIAA0586, KICS2, KLHL20, LAMC2, LETMD1, MCEE, MEPCE, METAP1D, METTL17, MGME1, MIF4GD, MKS1, MLYCD, MMP2, MOCS3, MPPE1, MRM2, MRPL10, MT-CO3, MTBP, MTMR8, MTR, MX2, NEK8, NFATC2IP, NFIC, NMNAT3, NOA1, NOL9, NSMCE4A, NUBPL, NUDT19, NUMA1, NUP43, OCEL1, OSR2, OXLD1, PARN, PATZ1, PCBD2, PCTP, PDCD2L, PDSS1, PEX11B, PHF7, PIAS3, PIGS, PMPCB, PPIE, PRELID3A, PRKAB1, PRKAG1, PRMT7, R3HCC1, RBM45, RBMS3, RDH5, RETSAT, RFC3, RFT1, RGP1, RHOBTB1, RILP, RMND5B, RNASEH2A, RNF214, RNF31, RNF34, RNLS, RRM1, RSPO3, S100A2, SAMM50, SEPSECS, SETD1B, SH3RF2, SHLD1, SLC25A13, SLC25A45, SLC29A1, SLC66A1, SLC6A6, SLFN5, SMARCE1, SMIM7, SNAPC5, STIM1, STK16, STX17, SUCLG2, SUMO3, SUN1, TAS2R14, TGFBRAP1, THAP7, THBS3, THOC3, TMEM143, TMEM218, TMUB2, TOR3A, TRIM39, TRIM66, TSC22D3, TSPAN15, TTC12, TTC13, TTC31, TUBGCP3, TXNIP, TXNRD3, UBIAD1, UQCC6, URM1, VIPAS39, VPS11, VPS36, VPS39, WDR33, XPA, ZKSCAN8, ZNF155, ZNF266, ZNF491, ZNF502, ZNF517, ZNF551, ZNF619, ZNF75A, ZSCAN9
